Gene lists read by software from the paper's tables and supplementary files (Rummagene). Names were converted to human gene symbols, whatever the organism studied; row order is not kept.

Genes (10): IL10 CD86 IL17A IL6 VEGFA IL4 IL17RA TLR9 MRC1 TRAF1
Column: main.nxml-Table_1-Gene

Paper: PMC12615295
